Gene lists read by software from the paper's tables and supplementary files (Rummagene). Names were converted to human gene symbols, whatever the organism studied; row order is not kept.

Genes (8): ATM, BRCA1, BRIP1, CHEK2, FANCC, FANCM, MSH2, NBN
Column: IJC-157-2447.nxml-TABLE_2-Gene_a; IJC-157-2447-s002.pdf-5-Genea

Genes (23): ATM, BARD1, BLM, BRCA1, BRCA2, BRIP1, CDH1, CHEK2, FANCC, FANCM, MLH1, MRE11, MSH2, NBN, NF1, PALB2, PMS2, RAD51B, RAD51C, RAD51D, RECQL, RINT1, STK11
Column: IJC-157-2447-s001.xlsx-Suppl_Tab5_187VUS_n372-Unnamed_3

Paper: PMC12541558
